Paper: PMC5847545
Gene lists read by software from the paper's tables and supplementary files (Rummagene). Names were converted to human gene symbols, whatever the organism studied; row order is not kept.

Column: 41467_2018_3422_MOESM7_ESM.xlsx-Sheet1-Gene
Caption: Supplementary Data 2
Genes (95): ATRX, CRIP1, H2BC14, EFHD2, NSD3, TOP2A, CREBBP, NAA50, PDLIM2, CFL2, NOLC1, FLNA, HNRNPR, GAPDH, ZNF432, ZRANB2, KIAA0232, ME2, NQO1, METTL25B, ATP5PO, MSH2, SMC3, DDX24, TOP1, RSF1, JADE3, LIN54, CFL1, LDHA, BRD8, MLLT1, HIRA, NCOR2, KIF23, SLTM, HNRNPM, MEAF6, NIPBL, XRCC1, FLNB, TPR, COIL, CTTN, RPL26L1, SUB1, WDFY4, TPX2, SAFB, SLC43A3, JADE2, DSTN, UBE2N, ALDH1A1, UHRF2, RPL14, AHCTF1, TCOF1, HNRNPA1, SON, SYNRG, VEGFA, HSPA1A, EEF1B2, SNRNP40, HMGCL, ZFR, KMT2C, ANLN, NUCLEOLIN, KAT7, GTF2F2, MLLT3, KRT8, NONO, NCOA7, PGD, BRPF3, SCIN, PCM1, FASN, H4C1, DDX5, ING4, PDPK1, CENPF, TCP1, INA, MBTD1, HDGFL2, PSMA2, TXN, NPM1, H2BC18, THRAP3

Column: 41467_2018_3422_MOESM6_ESM.xlsx-Sheet1-Gene
Caption: Supplementary Data 1
Genes (496): RPL26L1, UGDH, MTREX, SRRM2, PARK7, ENO1, TADA3, XRCC1, ING3, CREBBP, S100A10, MBIP, CACYBP, SCML1, RNPS1, TOP2A, RSF1, UBE2V1, USP7, PSMC4, MYC, PRDX6, TUBB3, RANBP1, UCHL5, NAA50, NONO, RAPH1, H2BC3, CS, MSH2, RPL6, TBCB, PTPA, CFL2, EIF4B, ZNF638, THRAP3, ACTA1, H2BC21, TRIM33, EEF1B2, ACLY, RPL11, L1TD1, HIBCH, ATP5PO, DNTTIP2, JPT1, S100A4, ETAA1, AKAP11, HMGN3, CAPNS1, PRPF40A, ZNF608, RPL29, GTF2F2, NUCLEOLIN, PCM1, SYNRG, ABHD10, GTF2E1, H3-4, PGAM1, ENAH, ATIC, KPNB1, S100A6, KRT18, FASN, GLUD1, TKT, YWHAZ, DDX5, EIF2S2, RPL10A, NME2, GLDC, KRT2, TMSB10, SPTAN1, AKR1B1, HMGCL, ALDOA, PRPF3, TXNRD1, H2AC7, PPIL2, HDDC3, HSDL2, OCIAD2, IGBP1, ABCE1, RPL27, PGD, HDGFL2, RAN, PIN1, CRIP1, DDX46, MED1, RPL3, ACTR3, CEBPZ, PDS5A, AKR1C3, TUBA1C, HNRNPUL1, ANLN, RBMX, H2BC9, TAF15, ALYREF, HSD17B4, SLC25A5, EIF3K, TXNRD2, CLIC1, SHMT2, MEAF6, RPP30, PSMB7, H2BC14, NARS2, ENO3, PDS5B, NCOA2, KMT2C, SLC27A2, TUBB, NCOA7, STOML2, VPS29, SLC25A6, TLN1, AHCTF1, PSMC6, RPS3, EIF4A1, YARS2, AKR1B10, MBTD1, LACTB, EWSR1, EIF3L, DYNLL1, ETFA, ENO2, GPI, VDAC3, DNM2, RACK1, ICE1, ZNF568, COX4I1, VDAC2, RPL5, RPL35, SETX, RPS20, LRPPRC, AHNAK, ACAT1, LMNA, EIF3B, PTMS, PPA1, LGALS1, ATP5PF, FAU, PCBP1, HINT1, RBBP7, YWHAE, NAT10, TMOD3, CCT6A, UGP2, INA, DDX24, PDLIM2, SQOR, HNRNPDL, CAPZA1, GTF2I, HSPA8, NCOR2, NOLC1, TEX264, KRT8, ZFR, PPM1G, PRC1, METTL25B, HNRNPD, RPS8, IDH1, TRIM28, RANBP2, AGPS, DNAH6, EP400, SLC43A3, TCOF1, TXNL1, NAA30, PHB1, JUNB, ISOC2, NIPBL, CHD6, EEF1A1, U2SURP, PFN1, CTNND1, LDHA, RBM22, PA2G4, RPS13, GOT2, FSCN1, EPRS1, UQCRH, PRDX1, USP14, HIRA, PGAM5, VEGFA, KIAA0232, AFF4, SUPT5H, TRIR, LDHB, KLHDC4, ING4, H2BC18, DSTN, HNRNPL, MLLT1, SUB1, C1QBP, DYNC1H1, HSPA9, HSP90AA1, HNRNPU, CNN3, NACA, EEF1G, NQO1, EPC2, TUBA1A, ACAT2, EIF3C, ACTB, PPP1CA, WDR75, MAP4, TARS1, HNRNPM, ATP5F1B, GSTP1, HNRNPA0, ACOX1, KRT7, UHMK1, P4HB, EGLN1, CLTC, CUL2, TPX2, HSPE1, CSNK2B, PAICS, BLVRA, MED6, HNRNPR, ALMS1, CSRP1, FDXR, AREG, H4C1, G3BP1, PABPC1, TIGAR, NCOA3, PPP2R1A, KAT7, EIF2S1, GAPDH, SON, PPIA, MED28, TMSB4X, FLNA, STRAP, SNRNP200, SAT2, CCT2, PSAT1, PDHA1, ME2, ANXA1, MRPL47, PDPK1, NCBP3, JADE3, GSTO1, PGK1, PRR12, TPI1, ANXA2, ATRX, CMTR1, HSPA1A, WDFY4, COX5B, DBI, AKR1C1, MYL6, ASCC3, PFKP, RELA, PRKDC, TCP1, RCC2, RPL30, GART, MAP7D2, SPIC, AKAP12, RPS9, RPLP2, RNF40, CDK1, ASH1L, CAPZA2, RPS27A, CALU, LRRC27, NUDT21, DLD, CENPF, SMARCD2, ZNF319, FDPS, BRPF3, FBXO11, RPS25, BCL9L, GFM2, PSMC5, UBQLN1, PLEC, ACBD3, PSMD8, ITCH, DCPH1, MYL6B, KMT2A, NUP188, MYH9, H2BC17, ARHGAP10, TECR, NPEPPS, UCHL1, UBN2, HSPD1, MYO1B, ATXN7L1, ALDH3A1, PRDX3, SET, DPYD, COIL, SRSF5, ANXA5, EFHD2, TALDO1, FLNB, XRCC6, PDIA3, CCT8, RPL14, MTHFD1, RTRAF, SORD, TACC2, TOP1, PSMA3, CRTC2, IARS2, RPL27A, UBE2N, PSMB3, SAFB, RPS21, NPM1, RPS18, RARS1, WFS1, HSP90B1, NSD3, PSMA2, FBH1, SUPT16H, HNRNPA2B1, C10orf88, TXN, PCNP, LIN54, PTMA, VDAC1, H2BC13, ZNF432, XRCC5, BCLAF1, PPIF, IDH2, SNRNP40, DDX3X, PNPT1, TPR, CALM1, PPRC1, CTTN, NAA10, ACTN4, IDH3A, ZRANB2, G6PD, GNPAT, TYW1, EP300, TATDN1, TBX2, TUFM, BRD9, EZR, HCFC1, UHRF2, SPTBN1, FAM81A, SIPA1L2, YARS1, LMNB1, KIF23, EEF2, VIM, XPO1, NOP2, PSMA6, RRP15, AKR1C2, HSPH1, HADHA, SMC3, NSFL1C, KDM5B, GDI2, CSDE1, HNRNPA3, DHX9, H2AZ1, H2BC11, CFL1, DLST, ACOT9, INPP5B, ALDH1A1, RAI1, BRD8, PSME2, PSMD4, RPS11, MAP1B, STIP1, NFRKB, BCAT2, HNRNPA1, MDH2, RPSA, CCDC14, BAIAP2L1, SCIN, ARHGDIA, HSP90AB1, SLTM, PKM, MLLT3, PTGES3, SRRM1, DOCK7, SRSF2, JADE2
